Paper: PMC4699643
Source: Rummagene, which extracts columns of genes from supplementary tables. Genes are given as human symbols even where the study used another organism, and not in the table's order.

Column: pone.0146275.s007.docx-0-Gene; pone.0146275.s011.docx-0-pStageb
Caption: QX200TM Droplet DigitalTM PCR System (ddPCR, Bio-Rad Laboratories, Hercules, CA) primer and probe sequences (**S1 Table**)  Probe sets for ddPCR.(DOCX)  Click here for additional data file
Genes (8): ERBB2 KRAS PIK3CA AKT1 APC BRAF TP53 GNAS

Column: pone.0146275.s010.docx-0-Gene
Caption: eight MMs in plasma DNA showed a high enough variant coverage (Fig 4A and **S4**)  Tumor-unique mutations in 3 cases by Ion PGM.(DOCX)  Click here for additional data file
Genes (6): JAK3 APC KRAS FBXW7 TP53 NOTCH1

Column: pone.0146275.s009.docx-0-Gene
Caption: (R273C) x2; and BRAF (V600E) x3, resulting in a total of 57 unique MMs (**S3 Table**)  Marker mutations in 27 primary tumor cases.(DOCX)  Click here for additional data file
Genes (23): APC TP53 KRAS ATM JAK3 EGFR RB1 MET BRAF FBXW7 CSF1R KDR ERBB2 GNAS RET ALK SMO NPM1 KIT AKT1 PIK3CA NOTCH1 PDGFRA
